Source: Rummagene, which extracts columns of genes from supplementary tables. Genes are given as human symbols even where the study used another organism, and not in the table's order.

Genes (5): C3, C4A, CRP, ESR1, LCN1
Column: PDIA-36-75809.nxml--Parameter
Caption: with adiponectin/BMI ratio among studied patients with SSc (r = 0.280; p = 0.053) (**Table 5**)  Correlation between leptin, adiponectin and leptin/adiponectin, leptin/BMI and adiponectin/BMI ratios with selected clinical and laboratory findings among SSc patients (Spearman’s rank correlation test)ESRCRPmRSSActivity indexC3C4Disease duration [years]DLCOTLC

Paper: PMC6640022
